Paper: PMC12268538
Gene lists read by software from the paper's tables and supplementary files (Rummagene). Names were converted to human gene symbols, whatever the organism studied; row order is not kept.

Column: BLOODA_ADV-2024-014570-mmc1.docx-1-Patient_ID
Genes (12): BAG6 C2 C3 C4A C5 C6 C6orf47 C7 C9 CLIC1 GPANK1 PRB3
